Paper: PMC11907465 (part 2 of 5)
Gene lists read by software from the paper's tables and supplementary files (Rummagene). Names were converted to human gene symbols, whatever the organism studied; row order is not kept.

Column: mmc4.xls-C-Unnamed_7
Genes (2428): TSPOAP1 REPIN1 TSPO CD96 INPP5D RTP4 PLTP TENT4B SMC1A CD300C RAP1GAP2 POLR2L ARL4C ERGIC3 TRAPPC5 RALGAPB ABHD4 LTN1 TCP11L2 MRTFA SLFN11 KIR2DL4 RASGEF1B TYK2 TNFSF10 EAPP RTN3 DHFR GNAI3 ATP11A GPD1L NUAK2 KIAA1143 ARAP2 CDIPT BACH2 RRAS ZNF146 HENMT1 ZEB2 TUBA1A SLC38A12 FYB1 NUMBL ZBTB46 TFDP2 SOCS3 MBOAT1 PDLIM5 RAP1B ATP5F1E HERC6 SERINC3 PIK3CD DUSP11 OTUD1 CDYL RGS14 CSNK1G2 TUBA4A RGL1 PARP8 EPS15L1 CUX1 ANKRD44 ST3GAL2 RNASEH2B LY6E GMFG PAIP2 ZBTB20 MAPK1IP1L CEP350 ST6GALNAC3 IFI44 RPS6KA4 ZFHX3 ZRANB2 CP PMVK LTA4H PTGS2 SPOPL NDE1 SSH2 ZNF143 GTF2A2 AZI2 CXCL3 DHX8 SPINK2 CCR7 TNFRSF13C NCF4 DHRS4 ARFGAP2 MEN1 GTF2F1 SPOP PLAC8 TNRC18 CCL23 KRAS SNX22 PHF7 ZHX1 OSBPL9 MBNL2 OAS3 FYN SAV1 FAM20A CCL4 NACA2 EMP3 PRKDC PDLIM1 BRCA2 TGFBR2 ABTB1 TOR1B SOS2 BRAF TUBGCP6 PTPN13 TAMALIN MIS18A CCL5 TMEM219 LMBRD2 N4BP2L2 SMARCA2 SPDYA ZCWPW2 GIMAP4 ANO8 RPA3 JMJD1C MS4A4A SRSF7 TLR8 GARIN1A EGR3 NCKAP1L TSPYL4 ERCC5 CENPU CDKL5 MBNL1 PRAM1 RAB27A PLCXD1 PRORP ABHD13 AEBP1 TAGLN CAAP1 SHROOM1 ZNF775 TAX1BP1 PPP4R3A ARNT SLX4 KDM4A ROCK1 GNG11 PLEKHM1 BDP1 ZNF331 CCNL1 WWOX EPN2 PIGQ NRM SNTB2 RIGI SLC35E2B FRYL TMEM69 EIF4G3 MX1 PRKAR1A IMPA2 IL1A MT-ND2 YPEL1 FAR1 BLTP3B MAPK14 HINT2 NUCB2 ZNF609 TNIK HLA-E RNASE1 NCOA7 MACO1 SRGAP2C NOTCH2 NAA38 FOXO3 IFIT3 KMT2C TRA2B PHF14 UTY CENPC WDTC1 AP2S1 UQCR11 ANKZF1 PBX3 PAN3 TRIB1 OGDH PSD4 GASK1B TRAPPC1 DCAF12 RABL2A CCN1 ESD IL1RN LBH WDR59 EIF2AK2 TAF1 GNB2 SH3BP2 SPEN SLC66A2 MATN2 BICDL1 ECE1 CCDC9 KPNA6 CDKN1B ATAD2B TUBE1 PRKCI S100A4 SNX13 ZFYVE1 FAM3B NPL GABPA CASP2 ISCU RFC3 ICAM3 MSRB2 ZFC3H1 KIAA0232 IFI35 TDRD3 IFIT2 TMEM170B VCL EHD3 TECPR2 CCDC66 TMEM38A APPL2 HDAC7 ACTB MTMR12 PTPRE IRAG1 LST1 YBX3 CCR9 IQCE TAGAP BLVRB PLCD1 FBXL14 PLB1 HOXA7 CREBL2 SYK NLRP3 CEP126 PIAS1 NUP214 CCDC14 CCL3L3 JUP KCNJ15 TIA1 ST8SIA4 POMC NUDT22 DMXL1 NCOA4 RNF146 GCA ARID3A ARHGAP17 CD3E RALGAPA2 EIF4EBP2 ATP2B4 MAP2K5 IPCEF1 C1R C5AR1 FILIP1 ANKRD49 MYO7A BCL9L SLC37A3 PPP4R3B STAG1 CAMKK2 ATG13 ZNF362 TRIM5 KYNU GPAM STIM2 DENND4B WDR37 USP3 ICE1 FARS2 CAMP TRIM22 FRG1 CLEC9A CCNT1 OCEL1 RAD51C COL19A1 MSMP BLOC1S6 HDAC4 TOX TOB2 TTC21B DTWD1 JTB CEBPD MYO1G AVIL CCDC144A MICB SYNJ1 PLCG2 FOXO4 TNFAIP2 EDEM3 IKZF1 ANKIB1 CAPZA2 GPR155 PIK3R4 RRAS2 PDPK1 ZNF467 LILRB5 CLTC FAM8A1 RAB8B USP36 FCER2 EXOC6 ZBED1 KIF23 MS4A1 LYL1 SETD2 WASF2 ZBTB10 ZMYM4 UBE2D3 PPP1CB MOB1A JMJD7-PLA2G4B DIAPH1 EIF1 CNTRL CEP57 SLC4A4 UBAC2 PGLS RNASE3 NR3C1 RMI1 HMGN2 LSM6 TPM3 CRBN CDH23 TAOK1 PRR11 EIF1B NFKBIA UBLCP1 USP12 PIP5K1B CCPG1 ZCCHC8 FCN1 FFAR2 PNRC1 RAB39B FNDC3A SETBP1 CCNI DDX39B PPP1CC SHISA5 BCL2A1 CCDC77 CILK1 PRMT9 CTBS EHD1 OLFML2B GBP2 SMIM14 PLEKHO1 UBR1 SLTM HSBP1 KAT2B APBB1IP AHNAK EVI2B CEACAM3 NUDT7 TMPO RPAP2 CNN3 GDPD3 FTSJ3 CD300LB PYGL FCRLA GZMM STX10 FAM177B AMDHD1 DR1 ZNF41 TMEM107 SYNE2 ADGRA2 ATG16L2 CDKN2B ARHGAP27 PPP1R15A ZNF217 PSIP1 SLC46A2 CALCOCO2 CYB5R4 NHERF1 CPNE2 ADAMTSL4 PLAAT3 FGD6 PRKD2 HCAR2 TOGARAM2 DUSP6 TLE1 SKIC3 MXD1 SHKBP1 DRC10 RPL21 ATMIN JOSD2 ABLIM1 ANK3 TET2 STXBP3 DLG1 DCTN3 RGL4 SRSF4 NUMA1 RTL5 HIP1R CAST UCP2 YTHDC2 RPS6KA3 CR2 DCPH1 ZMYM2 PLEK HGSNAT PDIA4 CNST SAMSN1 TOPORS CYP1B1 LYSMD3 CEP104 QSER1 NHERF2 ABHD5 MAP1LC3B2 ARHGEF3 CDK13 CD4 PTP4A2 DPYD RPS6KA5 CSPP1 SCFD1 ERP27 FSIP1 RNF141 CCDC69 RAB3GAP2 LMO2 FBLN1 APBB3 SEMA4A CFD ZNF141 DAPP1 KMT5B PINK1 TMIGD2 CARS2 ARFGEF1 CMTM8 YPEL2 ETFRF1 SMARCC1 FRAT1 PRPF40A RABGAP1L CDKAL1 HPGD COL6A3 KIFAP3 RNF135 CPSF7 PRUNE2 OAZ1 SP3 MYL6 JUNB GIGYF1 TRIM8 TMSB10 ZNF451 SCO2 DUSP3 OGFRL1 BROX GSTCD ZNF418 ZNF644 CTNNBIP1 LCORL ZFP36 KLRB1 SNW1 TNFRSF17 UBE2R2 FKBP11 NMI LANCL2 CMIP STAT5B ZFAND2B TC2N GPR162 WWP1 ZMYM1 IGFBP7 ASGR2 RFLNB FRMD3 RIN2 MAPRE2 SMU1 RFWD3 GSTK1 IFITM2 SNAPIN MYD88 UBXN1 LEF1 DDX60 FBXO25 MAPK1 SCIMP MON2 SPATA6 MIDN RAB5C ZNF524 BRWD3 CSNK1A1 MAF NIPBL KDM5A ZNF407 ZNFX1 ZG16 WASHC2C MGAT3 BLOC1S1 ANTXR2 GFRA2 OAZ2 STX12 ZG16B PNRC2 FRMD4B PECAM1 NCOA2 DCN EXOC3L1 GUCD1 MASTL PDE7B LILRA5 ZNF106 KLHL22 RFX2 HYAL3 MT-ND1 ADSS2 CAPN2 RIN1 APOD LRRC8B KDM1B EPB41L3 GNAQ CYTH1 CD79A PTPN18 ZFP36L1 CSNK1G3 SESN3 MYCBP2 H1-10 DMWD LEPROT AGER NPC2 LRRC40 TNIP3 B2M FOLR2 NFATC3 PARD6A AGFG1 PRKACB SLC24A4 SULF2 SELENOT FDPS VPREB3 S100Z ZAP70 SMARCE1 GORAB APC RAB3A FTH1 FBXO33 SRSF5 MYO1F PILRA CD37 C1GALT1 PARP9 TMEM131L PRKCB NCOA5 SPG11 OAS1 TIPARP SNX1 ACP3 STAT4 KIF22 PHACTR2 SLCO3A1 CCDC28A BORCS7 NSUN6 ANO10 TRAPPC8 MID1IP1 BCL11B P4HTM MARCKS HACD4 CLNK GIT2 FZD5 CLEC10A GCC2 FOSB LDB1 ZNF182 EBF1 DCAF6 TBC1D14 CD3G MXD4 CCR1 EVI5 SLC15A2 BLTP1 MAP3K1 GAPT SRF KANSL1 PPDPF RESF1 NSMCE4A CDC73 POLE4 ITGAM S100A9 ACTR2 OSR2 FAM32A HNRNPA0 MED13L FPGT GOLGB1 FOXJ3 IFT74 PIK3AP1 TPCN1 H2AC6 DPEP2 TEC BCLAF1 IKZF3 BECN1 SULT1A3 ERO1B WHAMM RNF187 MAGEH1 ZNRF1 ZNF513 DIAPH2 POLK GTF2B DCAF10 FAM111A KATNBL1 RETREG2 LYPD8 PHF20L1 LCK RXRA YBX1 ARID4B DRG2 COPS2 RFX7 ISYNA1 SOD2 ADGRE5 SELENOK SULT1B1 NDEL1 CD8A ZSWIM6 VPS41 GPBP1 GALNT11 UBXN2A PTGDS SENP7 CDKN1A ANKRD13C NLK CIDEB TTC21A SECISBP2 SKAP1 GAS7 DCHS1 ZNF670 PFDN5 LYST MED16 NFIA MSL2 STIMATE-MUSTN1 RHOT2 UBAC1 SSBP2 UBE2H KIAA0040 DIP2B BIRC3 BRD8 EGLN2 IFT20 PPM1J ZNF284 CALM3 TACC3 DHRS4L2 PSKH1 CCP110 COCH LTB4R PNPLA8 MAN1A2 SLC25A42 NBPF10 PPP2R5C TRIM38 CXCR5 UBN2 HELZ2 ITSN2 FAM117A BIN2 BST1 ARRDC4 PAX5 BCL6 IMPDH1 CCN2 PIGS VSIG4 FASLG METTL9 SPAG8 CLEC4G ABCB7 NDUFS2 P2RY10 PAK1 SPIDR MEFV PRKX BACH1 CLCN5 POLR3A ADA TNK2 DRC8 LAMTOR1 GCSAM GAPVD1 TLN1 PYCARD VNN1 ZMYM6 ZBED5 SCML4 IDS SPTLC2 IRAK3 KANK2 XRCC5 NBPF14 GPR65 VPS13C SLK CYSLTR1 RBM23 MTMR6 TRIM52 REV3L LILRB2 BAZ2A RING1 PRADC1 ADAP1 CDA LIN9 ATF3 PDS5B TFCP2 SBF2 BTLA IL1B DNASE1 IRAG2 PXN SELPLG KLHDC1 CRIP1 EPM2AIP1 AGPAT3 CCDC18 PSPN CYFIP2 ORAI3 ATF7 WDFY3 ASRGL1 GNAO1 PIGX H3-3A MT-CO1 MX2 UFL1 TSPAN2 WDR33 MTIF3 TMF1 PSTPIP1 PTGIR LSM14A DUSP2 GCNA CAMK4 ZBTB11 GBP1 TRAT1 PPIG LILRB3 PPP1CA CD46 CDC42EP2 CERS6 GLYR1 NSUN3 APOBEC3B NDUFB11 CALCOCO1 HCAR3 KLHL15 E2F2 LRRC32 LDLRAD4 IFI16 GLUD2 RBP7 MCTP2 POLR3F ALKBH5 PLPBP HIPK1 EIF4E3 WTAP TTPAL RGS2 XPO1 RPL6 HS6ST1 PTBP3 DPYSL2 GZMA CCM2 MCM3AP ERCC6L2 CD160 CARD8 ZC3HAV1 EFCAB14 BCL3 IL10RA SETX DPP8 EPSTI1 GUCA2B SNAP23 CYLD IQSEC1 ARID5B ASMTL ARPC1B FNTA QKI SNX29 LCLAT1 ZNF221 PRKCQ IL10 RBM33 DYNLT1 EXT1 PDLIM2 RALB INPP5B ALDH9A1 NFAM1 FCAR TCL1A CD52 MYO5A CTNNA1 JADE1 NEK4 FAF1 SEC24C CHRAC1 RPH3A UBE2J1 CXCL14 MKNK1 FAM120A YWHAB ZDHHC17 ZFP69 RNF138 CBX1 KLRK1 XRN2 BLK TCF4 MORN2 FEZ1 AFF3 CEP57L1 CHL1 VENTX TXLNB NAGK SYF2 CARD6 LSM3 PTX3 CLCN4 CEP164 TMEM50B PSTK TLE5 RBX1 CLIC3 WIPI2 KLF13 RPS9 IL12RB2 FBXO10 YPEL5 INPPL1 ST3GAL1 NUP58 RNF10 ECT2 IFITM3 RAB43 ZNHIT1 PLCB2 PDE4B PACS1 MOSPD3 SPOCK2 TATDN3 ILF2 C1D STXBP2 PPP1R10 RPAP3 FCRL1 TLE4 ATG2B HIRA ATXN7 HELB ZDBF2 HP1BP3 RAB28 RFX1 BCL11A KIZ ZBTB14 FAM234B TTC7B CLEC4E NCOR1 CAPNS1 AFTPH CDC25B ING3 ZNF629 ALPK2 GJB2 ALDH16A1 SIK3 ZDHHC7 CFLAR CD28 MILR1 OTUD7A RTN1 IER3 CCR4 RTF2 TRAM2 LEKR1 HLA-DOB NMUR1 NLRC4 GIMAP8 PREB ANAPC5 LAMTOR4 DLG4 H2BC21 GYG1 TUBA1B LRRK2 AP3M1 ARL5B ZFAT STAM2 RASA2 LY96 TMBIM4 YME1L1 IRAK4 RIPK2 C1S ZNF75D EPC1 RMDN1 CELF2 GIMAP6 UBA7 NUP205 LRP1 ARHGAP4 TSC22D4 FOXP1 ORAI2 ANKRD26 GNG2 WDR45B ICAM4 MAGI3 PRRC2B LILRA2 NCF1 TNF TRIB2 ZNF142 BAZ2B DOK2 TNPO2 ZFAND5 IL6 PLCB1 CIRSR TNFSF13B ELOB KDM6B RPUSD3 FKRP KMT2A CD83 EVI2A CIB2 L3MBTL3 STAB1 LPAR6 DERA DDX5 SBDS FLI1 PBX2 CREB1 SACM1L RMDN2 HTATSF1 TRAFD1 GOLM2 NISCH SNX30 TMEM79 ISG15 CMTM7 C2CD4B CSDE1 B3GNT9 BOD1L1 SMIM8 IREB2 FBLN5 BPTF POLN CLEC2B SRP9 POT1 EIF3F DPP4 RTF1 PWWP2A PRLR RHOU IMMP2L CBLN3 GCC1 TNFAIP8 CD99 DGKD FLAD1 SLC4A8 FKBP1B TOMM40L EIF1AY VPS4B CREBBP NLRP1 MPPE1 GMPR TRPS1 TIMP1 MMP11 GBP3 CFAP73 RNPEPL1 OSBPL11 SLC35A1 ARHGEF1 EPS8 IFIT1 TET3 HRH2 EMB COQ8A SP140 ZNF415 NABP1 JAML COMMD3 ACY3 ZNF585B NOVA1 WAS ADAM10 BIN3 SNAPC3 OXSR1 HBEGF LCP1 MED30 CASP8AP2 LUC7L3 KIDINS220 WASHC4 MAEA POU2F2 RCOR3 PAK3 GNG10 PKD1 LIPN EMILIN2 BLZF1 LETM2 KSR1 TMEM160 TRAF3IP3 DDX3X ACTA2 MAGEF1 MAP2K3 RPS4Y1 TKT RORC DDAH2 WSB1 DCUN1D3 OTUD7B BICRA VPS53 WWC3 CARD16 SIGLEC1 TBC1D13 CPNE7 IGFBP6 ELF2 ACAA2 SLFN12 OAS2 TMEM91 UFSP2 UBE2E3 FAM177A1 ANO6 ABO SLCO5A1 XAF1 FAM13A VPS13B ZDHHC20 CLIP4 ZFP91 TXNRD2 SEC23B SGCE KIF21A CHN2 MSL3 RAMP2 CYTIP TDRKH CPEB2 MAPKAPK3 CWF19L2 NRG1 PRDM8 CRIP2 SLITRK4 SRI PABIR3 HIVEP1 TMEM183A VPS50 GLRX ANP32E PARP4 SHISA8 NLRC3 LAX1 MAU2 DDX3Y ADAP2 FLT3 RBBP4 SSBP4 GDPD5 FBXL5 CAPN1 ZNF506 ANKFY1 NIBAN3 LILRA6 FUCA1 MAST3 SNX6 FAM53C CEP85L ZZEF1 NPTN ARHGEF6 NBR1 CALML4 CTTNBP2 USP18 GPSM3 KIF18A PHF5A STRN4 THAP2 UBQLN2 CLEC2D ATP5F1A SH3BP1 ASB8 CLEC17A CEP135 CBFA2T3 MAPK3 CCNY MKLN1 SGMS1 ARHGAP1 EIF4E2 SLC2A4RG PKN1 ERCC8 VAMP5 MMP23B FBXO9 NACC2 KREMEN2 RIMKLB AGTRAP MT-CO2 SYNGR1 ADAMTS1 MCM9 FTL BTBD8 FUBP1 STX8 BEX1 SIN3A TUSC2 PNKD NBEAL2 SIT1 MAP3K3 MAP2 FAM120B INTS8 CSTA ZNF263 APOBEC3A DCAF11 LRRC4 HOPX ARHGAP26 COX6B1 FOSL2 CD302 SPSB3 MNDA ATP6V0A2 MPEG1 ARHGAP30 ZNG1B EEF1D ING4 MBOAT2 NAMPT PLEKHJ1 RIF1 PGA5 MBTPS1 PLAGL2 ZNF606 NR4A1 CYTH2 S100A12 MT-ND3 SCAPER SERF2 CUL4A FBXL4 MTA1 PPP3R1 ASPSCR1 RORA VPS13D LACC1 EREG DBF4 CENPV CD163 ISG20L2 APLP2 CDK2AP2 PLAUR ZNF703 ADAR SMC6 CRACR2A MAP3K4 GOLM1 SP110 BANK1 TIMD4 EDNRB BLTP2 SKAP2 SLC39A8 SNX27 IQCN CCDC186 CTSS PHYKPL NAIP CREBRF HCRT RASA1 SLC12A7 APOBEC3C MOGS TRIP12 TNFRSF13B CLIP1 DDX60L STRBP CCL3 NID1 USP44 SAP130 AKIRIN1 APPBP2 CNBP EEIG1 ZNF668 HECA FBXL20 PIP4P2 TOB1 DAZAP2 ZNF138 CD79B PNOC HERC5 ARHGAP15 RBL2 CSF2RB SMAD3 THRB RBBP8 RASGRP2 RAB3D SAMHD1 NSL1 GIMAP2 COA5 STAT2 CLEC12A TMT1A SH3BGRL POU2F1 ATP8B2 JMY SP1 ATP8B4 G6PD SH3KBP1 ROGDI ARHGAP6 STK38 CPNE8 ZNF91 CITED2 ZNF19 KLF7 POU2AF1 FCGRT LRCH4 UTP14C RASA4 RAP2B TSPYL5 KRT81 GLTP SLA2 RGL2 NUP50 EPS15 TCOF1 CCDC149 NATD1 ADRA2B PJA2 RBM12 SMC4 YTHDC1 HSD17B11 PPP1R12A ZBED3 TRERF1 CIC RBMX2 SLC25A53 ICOS EHBP1L1 LPGAT1 SNX16 FIGNL1 LY86 RUFY1 ZNF850 JRK BIRC6 GATAD2A DOCK2 IPMK KLF11 CCDC191 FGL2 RAB11A MIS18BP1 STK17B RBM3 PABPC1 EIF2A VAV1 RNASE2 ZBTB7B ATXN7L3B MBP RNF130 BTAF1 SLC9A9 IFI6 FOXJ2 H2AZ1 ARHGEF37 RAI1 ATXN7L3 GRK5 DYNC1LI2 KLF4 C5 FAM117B MRE11 PDE4D HSDL2 CPVL DUSP5 TRIQK ARMC10 PHGDH TESC MEGF9 WHR1 ZNF277 RBSN ROMO1 BTK ZNF148 SLC36A4 RAD17 PIM2 PHIP PCMTD1 TNFAIP3 CD200R1 LYVE1 HERPUD2 SNX21 PHF11 RILPL2 MTF1 SGTB CTDSPL GNAI2 CPT1A FANCI SPG21 CDC42BPG RBL1 PPP1R15B CEP192 PCMTD2 ARGLU1 GMIP CMTM6 GPR85 CYB561A3 CARF LIN7A HEG1 PRH1 RASIP1 IFIH1 SOS1 DUSP1 SNX3 AFF1 MSL1 IFI44L TPGS1 PELI2 VAMP8 AGO4 PARP14 PHF12 SFR1 ZNF875 WLS ATG3 SULT1A1 GNLY RFC1 CD69 ACOT9 JPT1 MS4A7 ATRX PLK2 PRF1 MIDEAS CCNE2 CES2 CD14 MDGA1 RPS6KB2 EP300 EZR RALBP1 ANKRD12 CD1D PANK2 UNC119B MANBA MAP3K11 ATOSB RAB21 SLC44A2 RNF44 PRPF40B DNAJB6 COL1A1 ADD3 MIIP CHAMP1 USP16 HELZ FKBP1A CWC22 ZNF43 HCST ZNF487 AKAP7 NCKAP5L HK3 PIK3CA SMCR8 NSD3 BEX2 FAS TMEM167A CST3 ZNF420 ZNF83 SHOC2 RCN3 OSBPL10 TNFSF9 RPS6KC1 CACUL1 CD300E YLPM1 TRAK1 DHFR2 LIMD2 ZNF614 HNRNPU HIP1 STAC3 POU6F1 RPL17 IL32 MXD3 CR1 CTSO BCAS4 PAPSS2 RAB11FIP1 IRF2 XPC CD3D CD47 TSPAN32 LSM14B CTSW PARL SMG7 VNN2 BCL2L11 PPP2R5A TRAPPC9 UBE2J2 PKN2 GLG1 ADAM15 CEP162 IER2 CTDSP2 SNAP29 FIG4 FFAR3 AREL1 LAPTM4A SLC38A9 MAF1 SMAP2 USP7 RAB24 GZMK MARCO ZSCAN29 SLC16A7 FOS CCDC6 PLCB3 CDKN2D LILRB1 STEAP4 WDR48 CALM2 ST7L SEC11C ARRB1 RSAD2 PYROXD1 RBM15B CD2 GIMAP1 ERICH1 LGMN C20orf204 SNX2 PRR13 DMXL2 RAB1B SAXO6 ZNF23 CDC7 MCL1 ABRACL PPP3CA IL2RB HIPK3 ITLN1 ASB2 STUB1 CYTH4 GCH1 NAPRT CCDC88B CRYBG3 DOCK11 JCHAIN ATF6 SPNS3 VCAN RNPEP BNIP3L ITM2A KLF3 PTGER4 PPP1R9B ENHO IRF1 MBNL3 PHF3 KATNA1 S1PR4 GIMAP7 RBKS GALNT10 MARF1 XIAP PARP15 FCGBP ZNF236 GALR2 DDB1 FANCB LIG1 CCDC146 ANKRD55 TRADD IGF2BP2 ZNF800 PHF2 AGTPBP1 RHPN1 SLC35A5 PLPPR2 USP25 TCHP TMUB2 NAGA GLIPR1 DICER1 HLX KIF9 TTC39C SUCLG2 H6PD NDUFA13 WBP1L RASSF2 UBE2D1 ARAF MAP2K1 XRCC4 ABL1 GGA3 ANKRD35 SYNE3 IQGAP1 ITGB1BP1 BTG1 RASGRP4 LBR ODF2L HCLS1 NCR3 CHMP7 KRCC1 RICTOR ZNF430 NFATC1 TPPP3 SELL CETP ARHGAP24 TIAL1 PAGR1 NEGR1 RNF169 MAN2A1 COL1A2 ATXN2 CSF3R NCOA1 LPCAT1 GTF2I TBKBP1 LYRM9 UTRN HDAC5 VRK1 SH3GLB1 TCF20 VIPR1 RNF7 MKRN1 LMTK2 UBR4 DEF6 TNRC6B TNKS WNK1 ITPR3 CMPK2 ZNF708 KHDRBS2 EAF2 CERT1 AIF1 OARD1 ARID1A BCL2L2 IFT57 TACC1 COPE CAB39 CHD2 ATG10 CHD1 PHF21A PTGER2 SCLY PITPNM1 PROK2 ZNF438 GRK2 ZNF37A CUEDC1 RIPOR1 SMCHD1 WIPF1 USP1 PDCD4 PBXIP1 MS4A6A CELF1 CLEC4D LDOC1 HDAC8 CYSLTR2 ANGEL2 LOXL1 WAC RCSD1 DENND4A PLSCR1 CDK20 ATM VAMP2 DCK PIGA CD248 REL CNTLN CEP44 TP53INP1 PRCP ARHGEF40 FBXO8 ZEB1 STARD8 GLIPR2 TMEM154 GRK3 HDAC9 USP33 ZBED11 CCR5 LDLR PYHIN1 ZNF518A GPAA1 SERPINB2 CIRBP HEATR3 CASP10 PPM1M BTG2 THEMIS2 PYGO2 IL2 NR4A2 PRKACA NCOA3 MTCL2 PSMB8 CHP1 MLC1 PPM1F RASSF1 PABPC3 TBL1X SIRPB1 ARHGAP45 RABGEF1 SHTN1 ATP2B1 NADK STAT6 JAK2 NNMT FNBP1 CMTR1 JUND ANXA1 GOLGA7 ATF7IP POLD3 KLHL8 KRIT1 ZFY GRK6 PPP1R12B LARP7 TTC14 ULK4 ST8SIA1 NEDD1 SKP2 SLC25A3 CDC40 TBC1D10C MTSS1 PLPP1 MAP2K4 GABARAP PPP1R18 ARID4A XPA CD36 RNF139 ARAP1 ZNF652 PLCL2 H2AC20 TMEM71 PMF1 CDADC1 MPP7 PET100 ARRB2 N4BP1 LILRA1 ALG13 GINM1 SLC46A3 ME1 ACD PPP2R3C GPBAR1 PTPRC OBI1 ESCO2 KCNJ2 ZNF792 CD7 CSRNP1 ZNF185 SF3B1 RCBTB2 ASH1L TBCEL TMEM98 ARHGAP9 TBC1D1 DTX3L CAT LPAR2 ADRB2 ORMDL1 STMN3 DUSP22 LYN NBPF12 PTCH1 TMEM123 CD27 FAM204A SRPK2 N4BP2L1 CASP4 STAG2 CRISPLD2 NCOA6 TSHZ1 ACAP2 EGR1 SLC6A16 NSD1 RAD51D TPST2 CEBPE NEIL3 KIAA0753 COTL1 WASL HNMT ATP5PD CEMIP2 SNX18 NXT2 SPARCL1 PSME1 TPD52L2 PPP2R5E CYBRD1 EXOC5 DDX18 CPSF2 TMEM70 AP1S2 GPR18 CD33 COL3A1 ZNF664 USP10 DSC2 ELL3 CXCL2 ASGR1 FBXW5 ARL5A TYW3 SLC33A1 RECQL DLL1 CWC27 TLR4 RNF125 FAAP100 POLA1 FBXW7 PREPL CLCN3 CHMP1B ASH2L CNR2 STK3 EPN1 PSEN1 ADK ZFYVE21 ZNF638 SH3BGRL3 RNASE6 CENATAC CYB5D1 FOLR3 FCER1G FCSK TM9SF4 KLF2 FCMR ANKRD65 GLS2 ZYX ADGRE1 ATG2A ZNF140 PHC3 SLC2A6 EPB41 RBFOX2 PLEKHG2 GXYLT1 CORO1B TASOR ETV6 STON2 LMNA ABCA6 TNFRSF10B BIRC2 LTB TTYH3 PHKB IRF2BP2 CRTC2 ATXN7L1 MIER1 LATS2 CPSF1 ITSN1 DEPTOR HERPUD1 NDUFA11 MTURN RPN1 PTPN22 ARFIP1 CORO6 GPR27 ABRAXAS1 SIRPB2 SRGN AAK1 TMEM106A SGK3 SLC25A22 GATA3 HFE B4GALT5 DISC1 H1-3 EPAS1 CSK ADI1 STK4 CHST15 CRTAP RGS18 ULK2 NUMB YTHDF3 UQCRB SELENOP ZNF608 TMEM164 SPA17 SPESP1 MRFAP1L1 CRYL1 MEF2C ETS1 DEPDC1B S100A8 CHSY1 CUEDC2 STK10 ATRN LAMB1 CYBB PLEKHG1 NFIL3 CCDC141 ASXL2 NR4A3 SLC25A20 STING1 EGR2 CCNK TSPAN18 SGSM3 FKBP8 PATZ1 TTC17 ARB2A TMLHE TRMT1 CD48 ZKSCAN1 FGD4 ZCCHC24 KIT NFXL1 PDSS2 NTAN1 INIP TXNIP TRIM39 RHOT1 ZNF391 CXCL8 ARMC2 GATAD2B ZNF516 CFP TLK2 P2RX5 RAB11B PTPRA CORO1A GLCE RFK RCAN1 FHL1 MSH3 METRNL CDK8 BRD10 ANKRD50 MYEF2 RNF20 DPEP1 PRICKLE4 SERP1 LMTK1 PPP6R1 MT-ND5 CNOT6L VSTM4 TMED8 PIP4K2B KMT2E DPY30 CA5B SENP5 RASSF5 CHKB R3HDM2 TNFRSF8 TNFAIP6 LRRFIP2 CDK19 LRRC25 G3BP2 PBX1 ARL4A RCOR1 USP38 KLHL25 FBXL17 TAF11 SLC25A1 SNX11 DOCK8 EGR4 SECISBP2L MGME1 ATAD2 UVRAG CENPM MAN1B1 THBS1 TERF2IP RALGPS2 SSBP3 MT-ND4L HMBOX1 CCDC159 BRMS1L METTL21A KDM3B GOLGA2 ABCD2 UBXN11 SPATA2L POLR2A TMEM230 MTUS1 TNFRSF1B CRAMP1 LZTFL1 NUCB1 SRSF6 RNF6 RMND5B LRFN1 TOP2B RP2 ATP10D UBE3A SAMD9 F13A1 RWDD1 CD19 SS18 CTSG NCSTN ANKRD13D DZIP3 USP15 APLF GPR183 PEAK1 CRLF3 RBMS1 MCTP1 ARPC1A KIF13A RB1CC1 AP3B1 USP34 S100A6 MYADM NFE2 CCDC88C GPBP1L1 TTN MED15 CHMP3 RUBCN NFE2L2 ZRSR2 CBX6 RFX3 ITGA1 HIVEP3 ICAM2 PDGFD CD55 P2RX1 CTBP2 DHRS1 ATP1B3 CREM DCUN1D2 ELF1 DIS3L GOLPH3 NRGN TSPAN5 PTK2 NEK8 MTM1 PUDP NRROS STX11 KDM5D KLF6 RIPOR2 PCBP1 PGAM2 NFKBIZ HTT SPATA13 XRN1

Column: mmc4.xls-C-up
Genes (1518): MORF4L2 HEXB ID3 BTG3 PRSS3 GATM SETD5 CYSTM1 NCEH1 NUP88 EIF5B PPP1R13L DDI2 H4C3 SLCO4A1 SLC4A7 MRTO4 UGCG FCGR2A NOL7 CTSD HLA-DQB1 CA2 SNRPD3 LYZ SCAMP3 PGAM1 RPS13 ACP5 RNF43 INTS2 TOMM34 NAB2 QSOX1 CCL18 SYPL1 FGR HLA-A GGT5 FABP3 KPNA2 ZNF844 HLA-DQA1 LILRB4 TRABD RGS10 USPL1 SLC5A3 PRDX1 NANS TES FNIP2 PRKAG1 BCL2L1 CCL13 KMO OTULIN PIF1 FAH RPS3A TNFRSF9 CCT3 HSP90B1 HSPH1 PIR NCF2 HSPA5 PSD3 PSMD7 ERO1A ADGRG3 TRPM2 LRP3 PTPRM PRKAG2 FXYD3 ALCAM LAIR1 GCHFR TCEAL3 NT5E MCRIP2 EPHA2 MICAL2 IFNGR2 CNIH4 PHGR1 GHDC SLX9 TMEM38B RPF2 VIM PHLDA1 LTBR PDLIM7 INSIG2 ATP6V1F ZNF706 NAGPA PPIA IKBIP PTGES3 PHB1 NMB NCR3LG1 CORO1C SIGLEC7 HES1 ADCY3 RGCC HSD17B7 MGST2 LARP4 ATP6V1B2 RCN1 DZIP1L TMEM37 LRFN4 PRXL2A RPS27L SQOR B3GNT8 SLC17A9 VKORC1 GPR35 CCND2 DOHH CTNND1 RPL39 MLX PRRG4 ANXA2 PLEKHM2 GDF15 WNT5A CEACAM5 FLT1 CLDN7 PEX13 ITGA5 UTS2 HDDC3 IFNGR1 SLC20A2 GPRIN3 MMS19 CLEC11A DEFB1 SMOX LCN2 COA6 FCRLB ARMCX2 CD1A CACYBP MAD1L1 NUCLEOLIN EMP2 IRAK1 MPZL1 RANBP1 G6PC3 OLFML3 DNAJC5B IARS2 HSPB1 SLC25A5 GOLIM4 TGFBI MEIKIN ANO7 CLDN3 UAP1L1 TMED3 RPS11 SLC9A7 SLC7A11 SNRPB SLC52A2 TBC1D16 TMEM52B PTGR1 MLPH TSC22D1 CD53 SWAP70 LSP1 TLR3 ITGB1 TBL2 GM2A SMIM3 GPR146 ETV3 SLC35B1 ITM2B PSMB2 PPIL1 WBP2 PADI2 MMD SPAG4 UPP1 CD274 ST3GAL6 IQGAP3 ABLIM3 DDIT3 ATP6AP1 RHBDD2 SNX7 FHAD1 DCAF13 RHOC GBGT1 SPHK2 ATF5 ZBTB43 TRPV2 RPL19 CDCP1 TOM1 PLXDC2 CD74 MPC1 GPI RNMT EBNA1BP2 RPL37 PAK1IP1 PMP22 SREBF1 TOP1 RPL10A KLF9 STIP1 MRPL40 CD9 CALU RHOH BCAT1 ABHD12 UGP2 POMP FEM1C NCBP2 MT2A CAMKK1 FKBP2 HSPA6 RPL15 TPI1 UTF1 APEX1 DBP TNFSF15 B3GALNT2 BMS1 BANF1 RPS18 ABL2 SLC50A1 STX6 SSH1 ACKR3 CD81 GMNN GPX7 SENP3 CTNNBL1 ELAVL4 COIL FXYD5 ELL2 PRR15 DDX28 ATP1A1 CCDC107 AIFM2 DNAJC2 NRP1 COX5A GALM PLOD2 GADD45G MGST3 ECHDC3 CTSL MFSD12 SLC1A4 DCTD TMEM170A CLDN12 SELENOW UCK2 MRPS12 TMEM140 ACOX2 RPS23 TMCO1 VMP1 PLEK2 LAMP2 DYNLT5 TMEM51 SEC61G TNS1 RPP25 NAP1L1 CMSS1 EIF2S1 SCARF1 CST7 PRDX6 CD40 PPM1B MAFB MMP1 NUDT15 COMMD4 PDE8A TNFRSF10A ASPH FAM50A GADD45A HLA-DQA2 PIK3R5 COX7C LSM7 HLA-DOA ALDH1B1 CD300A ABCA1 KDSR PAM16 TWF2 DHRS7 RARRES1 H2AC11 DENND3 IDUA ZNF282 ALOX15B FOSL1 SPINT2 GAPDH FGD2 RDH11 USP31 FAM162A MIGA1 HMGB1 VPS18 ID1 HIC1 SLC16A3 IRF2BPL RPLP2 B3GNT2 SH3BP5 P2RY1 PPTC7 TENT5A TMEM158 LAMP5 PPP4R2 ALDH18A1 KLHL21 SLAMF8 FPR3 BCO2 TUBB2A RPL8 A1BG SVBP GBE1 PIGR FKBP4 HLA-DMA MNMIP1 G0S2 FABP1 MMP19 CEACAM6 TCEAL4 CIPC RRN3 CSNK1E TMEM263 FABP5 GPATCH4 RPL23A ITGAX CHORDC1 APOBR CNNM4 LIX1L IGFBP2 PI3 DNAAF11 SURF6 RALA PALD1 ANGPTL4 SLC41A2 YWHAG H2AC25 TWSG1 FRMD4A BOP1 SRM SIAH1 PLPP2 PRELID3B RPL22 KCNMB1 CEBPB ZCCHC14 CA12 CTSH RPS2 RGS16 HPCAL1 WFDC2 APOE PROCR SLA AXL RHEB HLA-DPA1 ZNF697 CTPS1 DYNLL2 S1PR3 PKM GORASP2 CSNK1D RAC1 CARD19 BCL2 SLC39A4 MERTK GNG5 NFKBIE SEMA3C ACOT11 PHB2 S100B USP53 CD300LF RABGGTB HSPA8 MRPL4 EEF1B2 GNA13 GNPNAT1 IL1RAP MT1X CLHC1 ADAM28 HINT1 CSTB ECHDC2 AK2 SGPP1 TMEM45A YWHAH C1QBP HMGN1 WDR12 ALG2 MIMS1 UNC5B PDGFB SPP1 RPS6 TOMM20 STK24 RAD9A CEP170 PEBP1 ABCC3 VAC14 CD82 A2M ENG PLIN2 TFPT UQCRC1 SLC20A1 RENBP MRPS23 ARL2 SLC25A37 LHFPL2 KLHDC7B BPNT2 EIF4EBP1 SERPINH1 MACROH2A2 RPL13A MAMLD1 EIF1AD IGSF21 MZT1 RPS15 LONP1 TSFM PPP1R3B SLC4A2 HS3ST1 LDHA CAPG RRAGB DPH2 HPSE MYO1E DDX41 MYL12A TNS3 B4GALT4 SNRPG RPL3 GOT1 GEM DKC1 SART3 GRINA TROAP GPX4 MEA1 CYTL1 ECHS1 UBB VEGFA TNFRSF12A TSPAN15 RPL31 SPATS2L ALDOC RPL35 SCD RPL9 MT1F IL3RA CHKA RPS21 NRIP3 AKR1C3 TRIM47 RCC1 AIG1 FARP1 CLIC1 CEBPA EXOSC4 SLCO2B1 SLC1A3 NUPR1 GHITM TMEM208 RPL18 MPI NOP56 FLOT1 BNC2 LDHB DDIT4 SPHK1 FBP1 PLXNA3 SDC2 HAMP PRMT5 THNSL2 DUSP4 TMEM109 ZFAND2A TREM1 FCGR1A APOC2 ITGB7 KBTBD8 ZDHHC21 MRPL36 RPL7A FN1 PC TIMM13 SPINK1 LYSET ALOX5AP ZMIZ1 NRP2 TMT1B RPL24 FADS3 SLAMF9 NFYA BOLA3 YIPF6 PRDX4 ZSWIM4 EPHX1 SDF2L1 RNASET2 RPL11 DDX39A TXNDC9 HILPDA MYBBP1A NDUFAF4 EIF1AX KRT19 AGR2 HARBI1 CTNNB1 TMEM41B TPST1 GPX3 PTEN DUSP16 FAM53B POLR1C STARD10 ETV5 TFF3 DPM3 BRIX1 LGALS3BP PDE2A DAGLB SLC26A11 CIAPIN1 TUBB6 MMP12 ZNF593 PPAN SHB TNFSF12 BIN1 RPS15A SNRPD1 HLA-DPB1 SMAD7 RPL38 SLC43A3 RAB1A GLUL ATP13A3 ZBTB16 CCT7 TUBA1C LPAR5 AMPD3 PHETA1 TBXAS1 EIF4A3 PUM3 ARID5A SNRPD2 ANOS1 TSR1 KTN1 SERPINB9 NME6 PPFIBP2 CISD3 PSMD14 VPS8 CCT4 SLC40A1 NIBAN2 MTHFD1L MRPL24 VEGFB DPCD MTX1 ATP1B2 ADORA3 G3BP1 HLA-B P2RX4 PID1 LPIN1 RBAK-RBAKDN FLNB IER5 DNAJA4 ATP6V1H SLC12A5 STEAP3 RPL27 IPO7 DNAAF4 NEURL3 PLD4 FAM20C JAG1 NKRF PDXK THAP4 PCCA GSTP1 HS3ST3B1 SKIL RPL29 CNIH1 TSEN15 TOMM40 PPT1 LONRF3 PFDN6 SIGLEC10 UTP25 TMEM14C BNIP3 UBE2N RAB42 RASGRP3 LTC4S FGFBP3 IARS1 UBQLN1 DNAJC24 CLEC5A GSTO1 SFN SPINK4 TCP1 TOMM5 ERAP2 HAPLN3 CHST11 ESF1 CAP1 PURA ETNK1 PCCB CALHM6 ABCE1 SPRYD3 CKS2 PTGS1 PDGFA PLEKHB2 NME4 GAL3ST4 H2BC15 YJU2B IL6R SELENOI RDX PIM1 ENO2 COX7B HNRNPH1 AQP3 IL1R2 SEMA4C C1QA DHRS3 MDM2 PLXNC1 TMEM220 GPC4 SERTAD1 CCL20 RAB35 HSP90AB1 PIAS2 LZTS2 ERLIN1 GBA1 ADCK2 IER5L RPL26 RPS16 HPS4 LGALS1 RPS3 CLEC1A ALKBH3 OXSM MINK1 MRPL58 TMED9 MTG2 CES1 RPS4X HMGA1 PSMA3 ELAC2 NACA DYNLL1 PLEC TPT1 DDX10 PLP2 NMRAL1 HSP90AA1 H2BC11 FUS KRT8 MUC1 RUVBL2 LIMA1 MTFP1 TAP2 RAP1GDS1 KIAA2013 PARVB DOCK10 DDX55 CYC1 EBI3 KCNMA1 RPS12 LGALS3 SYTL3 PPIB RSRP1 ETHE1 NUDT12 METTL27 SPNS1 SERPINE1 EIF6 ACTG1 ANKLE2 ALPK3 FABP6 PPA1 MRPL34 DDX47 EDF1 CCDC47 MPHOSPH10 RNF122 AK1 ATP2A2 DSE VASH1 MSR1 POLR2H LAGE3 PKP3 TBC1D22A EEF1AKMT3 TMCC3 ERRFI1 ABCG2 PLA1A MYDGF MZT2B P4HA1 CNDP2 TRIM36 MMP14 P2RY11 CKLF HMBS ACSL3 TFPI MCFD2 DPAGT1 PTPN1 CH25H CD63 ATOH8 IFITM10 IMP4 CISH PGRMC2 FGFR1OP2 RPL32 PDK1 ADAMDEC1 CD1C MRPS17 ANKRD22 HTRA1 TNFSF14 CHI3L1 TRPM4 BCL7A ARID3B AGAP3 HM13 TRIP6 RPL37A PRELID1 IL36R TSPAN1 AMFR VOPP1 MRPL3 GPN3 HNRNPK RHBDF2 DNAJC12 NPC1 SCRG1 KYAT3 OSBP PA2G4 RPL14 ALG1 CST6 DESI1 PSMA7 FCER1A PLA2G4C FBXO22 APP VIL1 MRPL47 HRAS EMP1 TMEM255B NPM1 TMEM53 PRAP1 SPRED1 EIF5AL1 SRFBP1 SIGLEC12 LIPE OLR1 RNF144B GOT2 CD1B EPHB3 S100A10 SLC22A4 AMIGO2 SDS ANG ZBED6 SOX9 NDUFS5 RGS12 ERCC1 TMEM39A METTL1 ADSS1 ABCB4 SUSD6 RRP7A ANKHD1 ACY1 TESK1 SLC15A3 MRPL12 OPLAH PDPN OPN3 MRPL41 UBA6 IL2RG VDAC2 SAPCD2 KRT20 ANKRD9 TMEM86A AFDN M6PR MMP7 NUDT5 PIK3IP1 GSDME CUTA CTSB TNFSF13 ARF4 ARFGAP3 HAVCR2 TSC22D2 ZC3H12C CKB COA7 ADRM1 CAMK1 PLK3 ERP44 EIF3J KARS1 RRAGD ST6GALNAC4 TCEAL8 TM6SF1 TSPAN14 FDX1 CD207 RHOB GPNMB TGM2 DTNA PAG1 TLR2 H2AC19 MRPL14 HMGB3 NUDT14 ARMC6 SLC1A5 EIF4E DNASE2 ORMDL2 CPA3 PDCL3 HACD1 CYB5A BTBD19 TXN TSPAN3 OSTC DARS1 OPTN FILIP1L CXCL9 PHLDA3 MAPK13 ALG3 NEK6 SLC3A2 CSF2RA SUCNR1 RPL36A FUNDC2 RPL36 CCT2 ANKRD29 HEXD TYROBP HMOX2 RSRC2 ALKBH7 CADM1 MT1E ATP5MC3 ACOT13 TBC1D9B NDUFV3 SQSTM1 IL4I1 KRT17 ABR RAB38 SUB1 CCNB2 PHC2 CRADD S100A11 CLIC4 SPINT1 NTMT1 S100A14 KRT18 HAS1 MYEOV PCBD1 B3GNT5 MSANTD3 SNX10 ALAS1 CDKN2AIP PROC HCFC1R1 PCOLCE2 TANC2 PCGF6 HK2 FARSA PSMD8 MYL11 SS18L2 NUDT9 PLAU MDP1 PFDN2 C1QC HSPE1 LIMS1 ICOSLG EPCAM PNO1 SLC31A1 DOCK1 UTP3 ACTR3 CDC20 AKAP12 PRPS1 SLC29A3 MTHFS ATIC SLC12A8 PSMA6 CLDN1 TFF1 CD1E REXO2 IFNLR1 ALDOA ARPC5 IRAK2 FGD5 NOM1 PFN1 PSMA1 SMIM30 GRN RNASE4 PKIB ANPEP PPM1H PDLIM4 MRPS26 RPLP1 DDT ING1 ACTN1 PSMA2 CYP2R1 SLC11A2 MRO SLC16A10 ENO1 SEC61A1 CD276 SLC39A13 APOC1 NDUFS3 EGLN3 SNX9 TNFRSF21 MSI2 CAPN8 SESN2 RPL5 RND3 MATK ANKH ADORA2B CD80 MT-ATP8 FKBP5 SPAG9 JMJD6 ADM MRPL15 GPX1 CLK1 COPRS BCAP31 TP53RK BEX4 SELENOM HSD3B7 CANX DNAJB1 ALDH2 MAP4K3 CCDC86 CCNL2 LONRF1 ADPRS RAI14 RASAL2 HYPK SEMA4D OSGIN2 SLC75A1 PFKP PHLDA2 C1QB PRXL2B LITAF FMNL2 SH3PXD2B PRR5L SIRAL2 CD151 HLA-DQB2 POLR1G ST13 PPIF TMED2 LSMEM1 EMC9 MT1M RRAGA RGS1 MGAT4A KCNN4 TP53BP2 RPS20 PER1 MICA BHLHE40 PSMD3 TMEM163 RPS19 INTS6 ATP6V1E1 CXCL11 GHRL DOCK4 ARHGAP22 CENPF RNF2 GTF2H2 AIMP2 COA4 FAR2 IMP3 HRH1 SLPI TPSB2 PTK2B RPS14 CD38 ARHGAP18 EMD SIGLEC9 MAPK6 ARHGAP31 UBE2O PDCD5 PKD2L1 ELF3 FAHD1 TMBIM1 HLA-DRB1 PDCD1LG2 GPRC5A BAIAP2 PRKAB1 SLC2A5 DEGS1 BID PAICS SLC11A1 VDAC1 ERGIC1 GRPEL1 SAT1 CDC42EP3 RAD54L2 ITGB5 CDK18 CD164 TSPAN8 ATP6V0A1 MRPL53 PBDC1 CLN8 CDCA4 HMOX1 IGSF6 SERBP1 CATSPER1 ABCG1 FPGS HAGHL LGALS4 ZSWIM7 TGFBR1 SIRPA AVPI1 AK4 ITPRIPL2 RBFA SUMF2 ATP1B1 MIF RPS24 PANX1 SPR LTBP2 SDSL ARCN1 DUSP10 ST6GAL1 DNPH1 IL2RA PLEKHA7 EIF3I PTMA RHOBTB1 TRPV4 SIGLEC15 SLC38A6 LMAN1 ST14 CCL7 AHI1 RBM8A TMEM255A PMEPA1 SOAT1 DCTN4 PTP4A1 GYPC BHLHE41 RETN TREM2 IFI30 CAVIN1 SLC26A2 SSR3 RPL35A RPLP0 SLC2A1 PAPOLG RAB13 AGRP MZT2A MACROH2A1 GANAB SELENOS PGK1 OTOA AFMID XPNPEP1 NOP16 RAN SOCS6 ALG5 SAR1B ATP2C1 MARVELD1 SNRPB2 HTRA4 CIB1 SAP30 RUNX3 KCNJ5 HSPA1B MACC1 PNP IL7R FGFRL1 ITGAV EML2 CLPTM1 PPP1R14B ITGB4 CHCHD10 PTCRA SNAPC1 VAT1 EPHB2 AKR1B1 PEA15 COX7A2 HPGDS SRGAP1 TAGLN2 MMP9 GIPC1 HEXA FNDC3B SERINC2 RMDN3 GOLGA6L4 CRHBP NABP2 TMED7 SGPL1 EIF5A SFMBT1 MRPL17 ARL6IP1 FAM110A ZNF618 NPM3 TPSAB1 ARFIP2 LAT2 TP53I13 PSME2 RPL13 PLOD3 SLC35E3 UQCC5 SNAI1 KLHDC8B CSF1 RIT1 PDE4C CXCL5 RPSA NSA2 RPS8 COPS8 GGCT CXCR4 KLHL6 DUSP23 SIGLEC14 RPL12 PTMS UBXN2B MTLN IL13RA1 HACD3 RPL30 GSN ACER3 RPS10 HS2ST1 SAR1A MT1G SLC19A2 CLDN4 NDRG2 NDRG1 SYN1 C3 CD72 NFE2L3 PRXL2C GPX2 FMNL3 HLA-DRA OVOL1 INHBA SDC4 SLC2A3 GALK1 P2RY6 PLEKHN1 DENND11 EFNA1 PRMT1 ACOT2 CD58 ZNF205 UBE2E2 ST18 LIMK1 CHCHD6 CD59 RPS5 IDO1 PON2 PPARG BAG3 SLAMF7 HLA-DMB SLC7A5 SLC29A1 LRP12 RPS29 TM4SF19 RRBP1 ACADVL HSD17B14 MESD SLC37A2 SORT1 NME1 COL8A2 MANF MARCKSL1 NKG7 CITED4 HSPA1A RRP1 NR1D2 CXCL10 DAB2 SOWAHC LRPAP1 MRPS35 EML4 SMIM22 SERPINF1 COMMD5 FUOM CD109 SLC6A6 RPS7 TAF5L PXDC1 MIX23 TRAF6 SRPRB TPM4 ZBTB44 SKI DNAH17 LPL MMAB SNX8 P4HA2 LAPTM5 RHOG PSMA5 TMC6 MCEMP1 GCLC IWS1 ADAM8 FNIP1 DCTN5 ATP6V0D2 GSDMA GNL3 FZD7 HSPD1 SPCS2 MREG FMN1 RAB20 PRPF38B
